Paper: PMC9546379
Gene lists read by software from the paper's tables and supplementary files (Rummagene). Names were converted to human gene symbols, whatever the organism studied; row order is not kept.

Column: JMRI-56-527-s001.docx-0-Unnamed_0; JMRI-56-527-s001.docx-1-Unnamed_0; JMRI-56-527-s001.docx-2-Unnamed_0; JMRI-56-527.nxml--Unnamed_0
Caption: differences in velocity pulsatility, mean velocity, and arterial distensibility between the subgroups (Supplementary Table **S1**)  Supplementary Table 1 Variation in velocity pulsatility index (vPI), mean velocity and arterial distensibility (mean ± standard deviation) for the two subgroups (lacunar infarcts vs deep intracerebral hemorrhage) per internal carotid artery (ICA) segment. P‐values refer to segment comparison between the two groups. Supplementary Table 2: Velocity pulsatility index (vPI) and arterial distensibility (mean ± standard deviation) shown for both left and right internal carotid artery (ICA) per segment for the cSVD group and controls. P‐values refer to segment comparison between the left and right ICA of that same group. Supplementary Table 3: area pulsatility index (aPI) = ((AreaMAX – AreaMIN)/AreaMEAN) (mean ± standard deviation) shown for the cSVD group and controls per internal carotid artery (ICA) segment. P‐values refer to segment comparison between the two groups  Click here for additional data file
Genes (6): C5, C4A, C7, C3, C2, C6
